Paper: PMC3047903
Source: Rummagene, which extracts columns of genes from supplementary tables. Genes are given as human symbols even where the study used another organism, and not in the table's order.

Column: jaa-3-107.nxml--Gene_symbol
Caption: **Table 4**  List of the 61 main associated genes in genetic and genomic studies on asthma and classified according to their identification methodGenomic expression studycALOX15AREGARGIARGIICX3CR1HSPD1PLAUPOSTNPRNPSERPINE1 (PAI-1)SERPINB4SERPINH1Yml (Chi3l3)
Genes (52): ORMDL3 ACE HLA-DPB1 SERPINB4 LTC4S VDR HAVCR1 TNF PDE4D AREG STAT6 IRAK3 ADAM33 ADRB2 TGFB1 NAT2 GSTT1 CHI3L1 ARG2 HLA-DQB1 CTLA4 IL4 CD14 CCL5 GSDMB OPN3 PLAU TBX21 NOS1 ALOX15 FLG GSTP1 IL4R GSTM1 IL10 TBXA2R CX3CR1 IL13 PHF11 DPP10 HLA-DRB1 ARG1 CYFIP2 SPINK5 CYSLTR1 SERPINH1 HLA-G CMA1 LTA IL18 POSTN CCL11

Column: jaa-3-107.nxml--Genes_identification_methods
Genes (13): ACE HLA-DPB1 GSTP1 CCL5 CTLA4 FLG CMA1 GSTT1 HAVCR1 ADRB2 CCL11 CD14 GSTM1

Column: jaa-3-107.nxml--Unnamed_1
Genes (17): LTC4S NAT2 NOS1 TNF IL4R IL4 TBX21 TGFB1 TBXA2R IL10 HLA-DQB1 HLA-DRB1 IL13 SPINK5 LTA IL18 STAT6

Column: jaa-3-107.nxml--Unnamed_2
Genes (9): DPP10 HLA-G IRAK3 VDR PHF11 CYSLTR1 COL6A5 CYFIP2 OPN3

Column: jaa-3-107.nxml--Unnamed_4
Genes (9): HSPD1 CX3CR1 PLAU SERPINH1 SERPINB4 PRNP AREG ALOX15 POSTN
